Source: Rummagene, which extracts columns of genes from supplementary tables. Genes are given as human symbols even where the study used another organism, and not in the table's order.

Genes (7): FIBCD1, GARIN1B, KRR1, PPP2R2A, RCOR1, RUNX2, YTHDC1
Column: v1.xml-Table_2-Gene

Genes (9): CNDP2, COLEC11, EN1, NDUFV1, OLFM3, RASL10A, SLC43A2, ZFP57, ZNF532
Column: v1.xml-Table_3-Gene

Genes (24): ANKRD34B, ATIC, BEND5, CLPSL2, EBF4, FIBCD1, GARIN1B, ISM1, KRR1, NEK1, NUP188, PPP2R2A, PSMB11, PTRHD1, RCOR1, RUNX2, SCAND3, SHANK1, SLC12A5, SMN2, STX4, TMC3, TRA2A, YTHDC1
Column: 11357_2026_2410_MOESM1_ESM.docx-2-4

Genes (280): ABHD11, ACKR5, ACOX3, ACSBG1, ACSL1, ACTA2, ADAMTS13, ADAMTS17, ADGRL4, ADPRHL1, ADTRP, AGO1, AGT, AIFM3, ALDH3B1, ALDH4A1, ALLC, AMPD2, ANKRD2, ANO9, AQP3, ARHGAP24, ARHGAP44, ARL13B, ARMC5, ARPP21, ASB10, ASB16, BAIAP3, BCAR1, BCAS1, BLTP3B, BMAL1, BMF, BNC1, BTD, C10orf53, C10orf71, CA7, CACNA1S, CACNG7, CALML6, CASQ1, CCDC92, CCRL2, CD53, CDHR1, CDKL1, CELSR1, CHST1, CNDP2, CNMD, COLEC11, COX17, CRB3, CRH, CTCFL, CTPS1, CXXC5, DLGAP2, DLX5, DMPK, DNALI1, DNHD1, DNMT3B, DSCAML1, DUSP29, EIF2AK4, EIPR1, ELAVL3, ELAVL4, EMID1, EN1, ESR1, F13A1, FADS6, FBXL22, FBXW12, FGF19, FGFBP1, FHL2, FLT3, FMN1, FMNL2, FMO1, FOXL1, FXYD2, GABBR1, GALNT6, GALR1, GARNL3, GDNF, GIMD1, GJB6, GPAT3, GPT, GRIK2, GRIP1, GSTO2, HAPLN1, HAS1, HDAC9, HECTD4, HEXB, HHEX, HMX2, HNF1B, HOXA2, HOXD11, HOXD12, HOXD3, HOXD9, HPD, HRH1, HSD11B1, HSD17B8, HSPB7, IBTK, IFFO1, IGFBP3, IGSF23, IL16, IL17RD, IL17REL, IL31RA, ISOC2, ITGAL, ITGAX, JSRP1, KCNH2, KLHDC7B, KLHL14, KRT80, LACTBL1, LAMP1, LGALS3BP, LIMA1, LMF1, LPIN3, LRRC15, LRRC17, LRRC4C, LRRK1, LSMEM2, LSP1, LYPD5, MAB21L2, MAP3K7CL, MEIG1, MFSD6, MICALL1, MLC1, MLN, MMP2, MOGAT2, MRPL16, MSX1, MUC1, MUSTN1, NADK, NARS1, NAV1, NCDN, NDUFV1, NNMT, NRG2, NTNG1, NTSR1, NUDT12, NUMA1, NUP54, OBSCN, OLFM3, PABPC4L, PAQR8, PC, PDE10A, PDE4D, PEG3, PERCC1, PEX12, PHGDH, PIK3C3, PISD, PLA2G3, PLCH2, PLEC, PLEKHB1, PLEKHG4, PLEKHG5, PLPPR3, POLA2, POU2F3, PPP2R2D, PRICKLE4, PRKAG3, PRR5L, PTP4A3, RAB27B, RASGEF1C, RASL10A, RBM47, RCOR1, RFC5, RGR, RGS12, RGS14, RHOBTB2, RHOH, RPL3L, RPL6, RPTOR, RRM2, RUNX1, S100A2, S100A3, SBK2, SCAF11, SCAND3, SEC14L2, SEC23IP, SEMA4A, SEPTIN9, SERPINB5, SERPINF1, SFRP2, SFSWAP, SH3BGR, SH3D19, SH3TC1, SLA, SLC25A37, SLC25A46, SLC29A1, SLC37A1, SLC43A2, SLC9B2, SLFN13, SMIM21, SNCAIP, SPATC1, SPDEF, STEAP4, STOX2, TAC1, TAMALIN, TAS1R3, TERF2, TEX12, TFF1, TFF2, THAP1, THRSP, THSD7A, TLE3, TLX2, TNN, TNP2, TNRC18, TNS2, TNXB, TOLLIP, TRA2A, TRIM27, TRIM29, TRIOBP, TRPM6, TSPAN33, UNC45B, VASN, VAX1, VWA5B1, VXN, WNT3A, YWHAQ, ZBTB38, ZDHHC22, ZFP57, ZNF532, ZNF704
Column: 11357_2026_2410_MOESM1_ESM.docx-3-3

Genes (10): ESR1, FOXL1, IGFBP3, IGSF23, KRR1, NEK1, PPP2R2A, RCOR1, RUNX2, SHANK1
Column: 11357_2026_2410_MOESM1_ESM.docx-4-Gene

Paper: PMC13638902
